Paper: PMC11857660
Gene lists read by software from the paper's tables and supplementary files (Rummagene). Names were converted to human gene symbols, whatever the organism studied; row order is not kept.

Column: metabolites-15-00071.nxml-Table_2-Gene
Genes (7): ACAA1 ACADL ACOX1 ADIPOQ GAPDH SCD5 UCP3

Column: metabolites-15-00071.nxml-Table_5-Gene_Name
Genes (10): ACAA1 ACADL ACOT4 ACOX1 ACSL1 ADIPOQ CHPT1 LEP SCD5 UCP3
